Paper: PMC13727824
Source: Rummagene, which extracts columns of genes from supplementary tables. Genes are given as human symbols even where the study used another organism, and not in the table's order.

Column: v1.xml-Table_1-Unnamed_2
Genes (7): CYP1A2, CYP2A6, CYP2B6, CYP2C19, CYP2C9, CYP2D6, CYP3A4

Column: v1.xml-Table_1-Unnamed_3
Genes (5): CYP1A2, CYP2B6, CYP2C19, CYP2C9, CYP2D6
